Paper: PMC3629569
Source: Rummagene, which extracts columns of genes from supplementary tables. Genes are given as human symbols even where the study used another organism, and not in the table's order.

Column: main.nxml--Gene
Caption: many neurodegenerative monogenic inherited disorders, for which the link to mitochondria remains elusive (see **Table 4**)  List of major genes associated with optic atrophy syndromes and encoding for proteins with a putative or demonstrated mitochondrial functionOPA1OPA3FXNTIMM8ASPG7MFN2DNM1LWFS1CISD2SDHA
Genes (10): CISD2 DNM1L FXN MFN2 OPA1 OPA3 SDHA SPG7 TIMM8A WFS1
